Paper: PMC6152796
Gene lists read by software from the paper's tables and supplementary files (Rummagene). Names were converted to human gene symbols, whatever the organism studied; row order is not kept.

Column: elife-36158-supp1.xlsx-Sheet1-Unnamed_2
Caption: were obtained from Primer Bank (Spandidos et al., 2010). Primer sequences are listed in **Supplementary file 1**  List of primer sequences used for RT-PCR analysis
Genes (12): CAD G6PD GCLC GCLM GFPT1 GOT2 GSR GSS ME2 PPAT TKT TXN
